Paper: PMC11408218 (part 4 of 4)
Source: Rummagene, which extracts columns of genes from supplementary tables. Genes are given as human symbols even where the study used another organism, and not in the table's order.

Column: Table1.xlsx-Table_S8-Unnamed_1
Genes (2185): DYNLT2B, DUSP19, CIT, PLEKHH1, MYBL1, ABCB1, ZNF215, EPB41L1, SIRT4, NAP1L2, NEO1, TRIM6, RALGPS2, CCL3, SLC45A3, SDHAF3, APBB3, GCSAML, DENND2B, GBP6, ERLN, H4C5, SPAG5, ST6GALNAC3, SVIL, CAPZA1, SERPINE2, MFAP4, GRB10, DTHD1, IL1RN, RNF13, DRAM1, FSCN2, BTNL9, GNE, AKR1B1, CCDC169, PTPRF, TNFSF14, PBK, TGFA, LMTK1, TLR5, AGAP4, RGS2, ZCWPW1, NLRP12, RTP5, CDKN3, IKBIP, PIGC, AZU1, TMEM229B, ZNF487, RNASE3, ODAD4, CRIM1, TNFRSF4, XG, BHLHE41, LRP12, SPOPL, FCAR, CPXM2, RTN4, NIBAN3, SEMA3F, PTPN12, TNK1, IGLL5, DRP2, SLFN12L, H2BC11, NEK2, COL24A1, PTX4, POLR1G, SYDE2, TFPI, MMP8, MYOM1, AR, GPR42, DHRS3, PHLDA2, FGF13, SPAG4, LTB4R2, NDC80, CNTNAP3, TPX2, IFI44L, MYO5C, CILK1, CPAMD8, MYH14, NID2, ZNF438, TIPE3, PRSS23, METTL9, CTBS, SMAD6, GNLY, ANLN, CCDC68, RBPJ, MICU3, PLPP5, COL5A1, CLU, CCNF, SH2D1B, TLR2, PPP1R3G, NYNRIN, CALHM6, CCDC138, KLRB1, SLC16A14, MMP17, QPRT, RASAL2, TESMIN, CARD19, HNF4A, RPP40, PROS1, SMARCA1, ACY3, FAM124B, CAMP, LIME1, PNMA3, CENPF, PDLIM4, SELENOT, RGS5, SIRPA, FOXM1, ADAM23, MT2A, PCSK1N, HJURP, SLC16A5, RASSF6, CDCA5, ADGRG2, GZMB, FBXL13, LY6E, WDR90, H2BC15, PF4V1, B3GNT9, TBCEL-TECTA, MINPP1, GASK1B, MXD1, CDH24, MT1E, KRT7, KIR2DL1, VSIG10, CDC42EP3, GKN2, LYZ, BFSP1, PTPN3, RAPSN, RTP4, SLC1A7, EXOC3L2, NSUN7, RTKN, E2F3, ZSCAN31, IFNLR1, VSTM4, IQGAP1, MKNK1, AVIL, PDLIM1, RHBDF1, BCAR1, PGRMC1, CDH1, TRIM29, ERICH2, CLDN10, ZNF774, ATF5, ZNF607, B3GAT1, HACD1, ARHGAP39, APAF1, PDGFD, HSD17B14, SLC41A2, LDHD, LAGE3, SKAP2, CEBPE, PIGB, CENPN, KLRC2, C16orf95, MS4A1, FRMPD3, PRDM5, ARRDC4, EPS8, CDK5RAP3, SLC22A14, ASPM, PAPSS1, GIPC1, PAQR5, GPR161, LDLRAD3, OSBPL8, CRISP2, CBS, MBD3, CASP8, CD160, NEFM, GULP1, ADORA1, SHISA4, EVC2, CDC6, BCL2A1, HES1, DNAH14, MMP23B, SNX21, ADGRB2, MPIG6B, NEIL1, MAP2K4, MYD88, SMIM10L2A, LIFR, ZNF608, DNTT, CLEC2L, RELN, STK36, NNAT, SIRPB2, H1-2, NHLH1, KCNN3, ICAM2, SPC24, TENT5C, XAF1, LGR4, DGKK, PRKCG, TMEM171, CXCL6, CLIC1, TASL, GNAZ, DBN1, FUT7, PRRT4, KLRC1, AICDA, CTSL, PLS3, LCN10, RBM44, PPM1J, PNMT, ITGB4, ADCY10, PLK1, LRWD1, CXCR2, HSPA2, ENAH, NOTCH1, H2AC13, TCL1A, ELF2, NHSL3, LHX4, LGALS9C, BICC1, PHLDB2, SPR, MYH11, TDRD9, CHN1, CAPN12, SIGLEC6, CYP2J2, AIF1L, SCPEP1, HSPG2, CTHRC1, FRMD4B, NPR3, PSMC3, MANEAL, PRSS8, ELF3, MAGI3, FN1, CRIP3, COCH, ABCA5, TTC22, PAPPA, DHX32, PACSIN2, TDP2, RTN2, TNFSF11, TRIM45, CEL, DDIT4, TOGARAM2, THBS1, PMFBP1, FSBP, GAD1, ARL3, NAV2, SAMD4A, SFRP5, PATL2, FCRL6, PPP4R1, TICRR, TOP6BL, DNAH10, DHX34, ALPK1, GPR27, A4GALT, ADA, RBM11, CMKLR1, RAB11FIP1, SP6, LAG3, TIRAP, ANOS1, C17orf58, MYO10, C4orf50, PRDM8, SLC7A11, ARRDC3, PTPN21, NDUFS8, NKX6-3, CHRM3, TNFRSF12A, SH2D3C, RIC3, ZNF497, PXK, PLAAT3, CEP15, CLEC12A, C1orf21, IFNAR1, FAM131B, TARM1, KIT, ANO6, NKG7, ESPL1, LMNA, KDM6B, MCM2, BASP1, JAKMIP1, IGF2BP1, NAP1L5, HS2ST1, VBP1, EPDR1, SORD, GALE, RAB9B, APOL6, KPNA2, RPGR, RTL8B, MOV10L1, MSR1, MATK, TXNDC5, RUBCNL, HDC, POC1A, SRGN, POLR3K, OSGIN2, SLCO5A1, MED12L, NME2, ARMC3, TJP1, RASSF8, CCDC34, IL13RA1, IFIT5, PDGFRB, MGP, CCDC194, EGFL7, TRIM7, C1orf105, RGS1, APOL4, KAZN, RIT1, GPLD1, PNPLA7, RUNX2, HDAC4, S1PR2, CEP76, POLQ, TIMP3, TMEM70, NUMB, PROM2, RBMS3, GAB2, ODAD2, DPF3, SYT7, CDC45, GFPT2, ORC6, BMAL2, H2AC15, C3orf52, BAIAP2L2, KLRF1, DAAM2, SH3RF2, CHPT1, NTSR1, NFIX, PPP1R3E, CD69, APCDD1, PARP12, PAQR7, AOX1, SMAD1, SMC2, MYBPH, CYP1B1, PROM1, PLXNC1, TMIE, RAB36, ELOVL6, SERPING1, EFHC1, FLNC, EXOC3L1, CKB, IL18R1, RUSC2, ANKRD28, METAP1D, STX11, NRP2, ACBD7, ZNF267, AMOTL1, CD163, CEACAM19, ARL11, ADAMTS1, TMLHE, CPD, S1PR5, KIFC1, CLEC12B, AK4, PABPN1L, SLC9D1, HTRA4, PHF21A, FGFBP2, BSPRY, MCF2L2, GLMP, XKR3, PRKN, FERMT2, GDF15, ZNF114, STAP2, PPP1R14C, B3GNT5, EXO1, SLC12A2, HCAR2, SH3BGRL2, LAP3, CCNA2, AURKC, CRYBG2, KIF18A, RAI14, ANGPTL4, CCN2, ESCO2, PCP4L1, HTRA3, MICOS13, HOXA2, BEST3, KCND1, SOX6, SH2D2A, SEMA3B, PDGFA, IGFBP2, IBA57, COL10A1, ANO1, SEMA3C, MCL1, PRKDC, STK17B, MYL9, EFNA3, UBE2B, KLHL2, EFNA5, MS4A3, SIPA1L2, FADD, SYDE1, CLIC3, SLC7A5, SPATS2L, ATF6, RAB32, CNKSR1, ADAM17, MAOA, TSPAN7, HSPA8, AQP9, RAF1, RARA, PKMYT1, WASF1, SELENOM, PRTN3, COL3A1, BCAT1, BRIP1, BMAL1, FGD4, RIN2, TNFSF13B, CHRNB3, PGAP1, PANX2, WNT1, HSPA6, OLR1, HIP1, CATSPER1, AURKB, CPPED1, XCR1, WEE1, EFNB2, CLCN1, PLPP3, EPX, C14orf132, FAM8A1, PTGDR2, CRB1, DEPDC1, ATG16L2, SORBS1, TLCD1, ARHGAP23, SKA1, CNEP1R1, CLSPN, TMEM43, DNMT3B, IL10, FOSB, CD209, GFPT1, PARD6G, HSPA4L, TRPV4, HAUS7, NBPF10, CCL3L1, NCAPH, FADS2, TLR3, SOCS1, CIMAP3, RHEBL1, RGCC, MMD, CEP19, WWC1, L1TD1, TYMS, COBLL1, PELO, MKI67, NMB, MYCT1, ASCL2, EMP2, SSH1, DBH, GYPB, SLC51A, FCGR3A, ADGRG1, DENND10, ZNF486, NLGN3, TMEM67, DEFA3, PLK4, PRKCD, SOWAHC, DIAPH3, CNIH4, SLC39A1, PPP1R14A, DRAXIN, NTRK1, ACVR1C, MPO, SLC8A1, CLGN, WFDC1, SPRY1, WSB1, LGALS2, F2RL1, DLK1, EXOC6B, SMO, PPP2R3B, B4GALNT3, ADAM28, CADM1, LTA4H, EPM2A, ROPN1L, ACKR2, S100B, TAS2R40, LAMA2, JMJD1C, FAM53C, IFI44, ZDHHC23, VSIG10L, OR52K1, SPX, MS4A6A, TSHZ2, ARMC12, TMEM198, CNRIP1, DUSP6, DTL, LEP, PTCH2, ALOX5, GSTP1, TMEM45A, SLC35G3, SLC25A4, VCAN, THSD7A, CAB39, PALD1, NCF2, LPO, AGTPBP1, PIGX, ADHFE1, PHYHD1, PALLD, FBXO5, PDZD4, BCL2L15, RPSA2, MAPK14, CMTM4, CACNA1D, HIF3A, TMA7, GAS2L3, KCTD12, CCL4, HOXB7, SGMS2, NEGR1, FAM89A, SKA2, STOX2, ANG, EOMES, PARM1, INHBA, CCDC171, TUFT1, ARHGAP6, LRRN2, DEFA1B, SLC6A19, AOC2, OR2T8, POLE2, LDB2, ASS1, PDZD2, GREM2, NDEL1, SERPINE1, SGSM3, KRT86, SPTLC3, FBXO6, HOXB9, SOX13, PELI1, CHKB, PROCR, E2F1, CD70, ARAP1, MLF1, FAM178B, CLIC2, IGSF3, ARTN, QTMAN, FCER1A, AVPI1, SVOPL, CALCRL, IDS, TOX2, CMTM6, KLHL33, PHF12, HYCC2, WDR62, PTEN, ORM1, MBOAT1, ERO1A, CRYM, MMRN1, CERCAM, IL4R, DCN, IL1RAP, ZFP36L1, CIB2, CCDC17, RNF130, ZNF165, EMID1, ACER2, ARVCF, VSIG4, RTN4RL1, TGFBR3, HERC6, HVCN1, OBSL1, C2, DUSP8, OAS1, SGSM1, ASAH1, DENND2C, NRSN2, KIAA1549, TNNT1, ECM1, KCNMB4, UBE2D1, ITGB5, BSN, LAIR2, TLCD2, AUTS2, ABCA13, LYVE1, SULT1C4, TRIM71, CYRIB, MMP11, CEP78, FHIT, SHANK1, SLC30A10, MGAM, LPCAT3, ZNF704, RRAS, USP9Y, CLEC4D, LETM2, SEMA4B, TBX21, CFH, HRH2, PSMB5, HIRIP3, ERV3-1, ERGIC1, KCNQ4, C1QTNF1, LIN28B, ENKUR, DLGAP5, MEGF9, ELN, C1QA, FAM234B, KNDC1, CASS4, TUBA1A, NCR1, PTPRE, IRAG1, TNS1, ADAMTSL5, MYRFL, CCDC9B, BRSK1, PKP3, SLC9A3, IQANK1, CNN3, TRPV3, UBE2W, TMPPE, ERRFI1, CLDN1, P2RY13, ENTPD2, REPS2, GPR25, TMEM132D, HNMT, TMEM167B, CLEC11A, TCIM, FN3K, YPEL5, KLRD1, MCM4, POSTN, FLCN, STS, DLL1, P2RY1, TACSTD2, MYO6, SNX9, CXCR6, DSC1, RAD54B, CAV1, CALM2, FTCDNL1, GLDN, CEACAM6, ME1, PPP1R14B, SFR1, VSIG2, IL17B, RGS19, TKTL1, HSPB1, SLC46A2, GNG12, CHST12, SPON2, DHRS13, CD9, PLAAT1, SPNS3, CCNB1, NRXN2, XCL2, SLC2A5, ADGRD1, SLC11A1, ERG, FLT4, MZB1, CD22, IL5RA, PPM1N, TRIM9, RGS18, E2F7, HES4, PTN, INAVA, PLB1, TCEAL9, TSPAN2, C17orf100, FCGR2A, CD24, CKS1B, CCDC88A, TTC24, CDCA3, HLA-DRB5, JHY, SATB2, TUBB1, PCDHGA6, PTS, LTBP1, ADCY3, IFNGR1, FKBP10, KIR2DS4, RUMY3, CACNG8, SLC4A4, USP43, FBLIM1, ABCA1, KIF4A, AKR1E2, ANXA8L1, DNM3, RFX2, RELL2, KANK3, SLC12A9, TF, IFI30, SLC7A2, MYOM2, F5, PIMREG, SLC4A10, OR6N1, GPR19, TMEM217, SMIM10, TTC38, MACROD2, ALDH7A1, RNF146, BTBD8, LONRF1, ETS2, MAFB, CLDN23, DAPP1, HSPBP1, DPYSL3, SLC8A3, GLIPR2, PLEKHG6, LOC102723407, ARHGEF35, KCNS1, RP2, DNAAF11, PPP1R13L, LAMP3, GPR34, PPP2R2B, FEZ1, MSL3, GZMA, CD101, LPCAT2, SLC2A14, PRRG4, LCN2, MRC2, MDK, MAP3K6, DOC2B, A3GALT2, CLEC10A, IL36A, HTRA1, MPZL3, IMMP1L, NPBWR1, LAMTOR5, ZNF185, GALNT9, LRRC32, ZNF563, SLC16A6, PIK3R6, PCP2, FRMD6, OLIG2, PRKAR1A, ELANE, ANKRD53, PPARGC1A, EIF4E3, SLC22A1, COL4A4, MMAB, DACH1, DNAI2, CWC25, CLEC18A, SPATA9, SDC2, PLCB4, RESF1, SCN9A, OLFM1, RRP9, ACSL1, CEACAM8, CMPK2, PROK2, GADD45A, MEX3B, PAPLN, CDKN1A, CLEC1B, NLRP1, PPT1, HIPK3, SDK1, TMEM132A, AUNIP, GPC3, LILRB2, SPRY4, MOK, BEX4, NEBL, BOK, WARS1, FAM47E, KLF1, SEMG1, SEC14L3, CAMSAP2, TIGD3, BEST1, EDIL3, STAT1, RRM2, SLC37A3, KIF20A, LMNB1, MID2, RUMY2, QPCT, FRAS1, ISG15, MX1, SVEP1, APOL1, ADAMTS2, TIGIT, LY6G6C, ANKRD22, ITLN1, NUF2, QTGAL, GLI3, CECR2, NINJ1, ZC2HC1C, KIAA0319, TNFRSF17, RASGRP4, ZNF521, ACO1, CNKSR2, CTSG, OLFM4, PTPN20, ESPNL, KIF19, ST8SIA6, SYNPO2L, PERP, GLIS2, PTPRN2, RIMBP2, ADGRE1, OR2A1, PRSS57, PDZD7, MAP7D3, KDF1, PTTG1, CD200, TNFAIP1, FIGNL2, ZNF429, ORM2, H2BC21, EPSTI1, IFIT1, RGS14, POGLUT3, PLEKHG1, BEND7, ZWINT, WHRN, PCNA, CYBRD1, CLDND2, KIF5C, NKD2, CELF3, CRB3, TMEM260, MLX, SYN1, LCN8, PLA2G2D, SLC40A1, BAIAP2L1, BCL2, KCNE3, ZNF333, ARHGEF11, GALNT5, NR4A2, CES4A, FAM20C, MLC1, TMCC1, ALDH4A1, PUDP, H2AX, CD72, BLOC1S2, SCN1B, JAM2, COL1A2, SMPD3, ZBTB8A, TEAD1, PRPH2, PPT2, TLN2, ZNF467, OAS2, AKR1C2, NDFIP2, ZFPM1, HTR3B, VCAM1, NCAM1, FAHD2B, SOCS3, GRAMD1C, NRN1, GOLM2, KANK1, H2BC5, CYTH4, EDN1, DDX39B, BIK, STRADA, SMIM1, TRIP13, BTNL8, GTSE1, GRAMD2A, CARMIL3, MFAP2, DEFA5, DSP, AJM1, HPGD, KMO, GOLGA6L10, COL26A1, ADGRA2, LSMEM1, SLCO2A1, CCDC106, PTGR1, NHSL1, AASS, PAK3, USP27X, MYT1, ISL2, PLEKHD1, IFI6, CRPPA, CDKN2A, GBP5, XIRP2, TNFAIP6, OPRD1, AK5, RLN1, CSGALNACT2, CTF1, DLGAP3, KCTD15, DEPDC1B, TMT1B, PCDH1, COBL, TG, FXYD7, CDCA2, GRIN2C, IL23R, AGMO, EGLN1, SPDYE4, OGFRL1, MS4A2, LRRC4B, BCAM, H2BC4, PHTF1, EPCAM, ADGRE2, FNDC5, RAB27A, KIAA0825, PKP2, FEN1, ITIH1, ABCC3, UBE2O, DOCK3, ZFAT, WNK2, GPRIN3, ETNK2, IGF2, KCP, TTK, SKA3, CILP2, KLHL21, C5AR2, NID1, RNF182, LAMC1, DDO, MTBP, TPST1, FECH, CDK1, SPIN2B, IL1R2, ADAM8, PACSIN3, PLXNA2, TRAIP, TRIB1, FAXDC2, KIF7, IFI35, COLQ, BEND2, MMP28, PNRC1, KIF3C, TRIP10, RBM47, SALL2, SARDH, NEIL3, DSG2, MBD4, ADAMTS6, ZNF711, ZNF396, WNT7A, EPHB3, HAUS4, NMUR1, RC3H1, USP18, JMJD7-PLA2G4B, APOO, MED31, PPBP, FOSL2, CIP2A, CCDC81, PXYLP1, CYP3A4, CES1, NACC2, ZDHHC11, TMEM150B, C1D, COP1, RNASET2, KSR1, CD33, DOHH, ITGA9, UMODL1, NAXE, TLE6, RAB3IL1, CD38, NPNT, VMP1, WASF3, KLHL23, HROB, PHLDA1, SHANK3, CEP55, E2F8, DUSP2, MPPED2, IRAG2, NT5DC4, CORO2B, RHEX, AGRN, ZNRF2, ZNF700, EIF1AY, AGAP1, HHEX, KATNIP, H2AC6, CYP21A2, SMIM3, TNFRSF8, DNM1, GPR82, OLIG1, ESRP1, L1CAM, SPI1, PLPPR3, SDC3, C19orf84, ZBED11, PJVK, S1PR3, RASSF2, STK38L, FAM246C, GPRC5C, LIN7A, SCN8A, SEC14L4, RAB31, PTX3, CABLES1, GOLGA8M, TLR4, NRBF2, HSDL2, UBE2S, SPDYC, NEURL1, TBC1D14, JUNB, PTK7, RRAS2, NOTCH2, CACNG6, SRPK1, NCALD, ZFP36, AMOTL2, CDT1, KIF1B, MCTP2, DENND5A, KCNA2, APOE, H3-5, EXOSC4, YES1, ITGA7, SLC1A5, HOPX, NBPF26, GLDC, RDH13, ODAPH, FAM169A, DLG3, ALOX15, MMP2, ABHD14A, GCA, COPZ2, CITED4, LRRC1, SLC22A31, SRGAP3, TAGLN2, TIMM8A, CKAP2L, PIP5KL1, HEY1, COL1A1, GBP4, DGKD, XRCC4, KRT2, PFN2, CENPM, C1R, ENPP5, C1QB, HID1, CPB1, KIF26A, PTGFR, SLC16A9, TTLL11, KRT17, COXFA4L2, PTTG2, KRT81, CLEC9A, LAMC2, IFT56, FDX1, TNFRSF19, CXCR5, MFSD6L, PYHIN1, LGR6, KLHL30, ADAM9, DEFA1, VSTM2L, MFSD2A, B3GALT2, AKR1C3, BIRC5, VAMP5, PANK1, GADD45G, HMGB3, RETN, AQP10, SMS, UBQLNL, RAB39A, ZNF660, BCL10, NAMPT, CNR2, PTBP3, AMN1, PREX1, LIM2, TMEM86B, HEPH, POC1B, LUM, PODN, SPARC, TNFRSF21, PRSS33, EFCAB5, GPR35, TSPAN9, PNMA8B, C3orf62, APOL3, ANP32B, PRTFDC1, DPPA4, RASSF3, EGF, ASPNAT, ABLIM3, CYSTM1, IDI1, NR4A1, PKD1L3, H3-3B, TSKU, CATSPERT, CR1, SRD5A1, WDHD1, SLC22A5, POU2F3, TUSC1, TFDP2, SLC22A16, ARHGAP42, SRRM2, SAMD8, GRAMD1B, GYG1, SLC6A6, PLAC8, CRISP3, PCLAF, DLEC1, LY96, RRM1, CHAF1B, SETBP1, SSPN, TMEM255A, HMGA2, RAD54L, SMC1B, NCAPG, SLC36A1, KATNBL1, ADD2, TMCC2, TMEM200A, INTU, UBXN2B, SNX10, GNA11, FRAT1, GALNT3, COL4A2, PRL, RAB33B, ELOVL4, GBP1, ADAMTS13, DSTN, BTN2A1, FRAT2, CCR10, ADGRL3, IL32, FAR1, MCM10, CLIP4, TERT, PLEK, GALNT18, RNF111, HEG1, C5orf58, SEC14L6, IGLL1, HCAR3, CDKN2D, FFAR2, MXRA7, MSC, CENPO, BMP3, IL33R, CTSW, HRK, ASPH, RAD51AP1, TUBB3, GNG7, TSEN34, PVR, DDIT4L, SLC38A11, CUX2, PDE10A, ZDHHC19, AKIRIN1, PLAAT4, SLC16A4, FNIP1, SLC25A21, MYO18B, MNDA, KCNN1, LGALSL, NNMT, UBE2L6, EVA1A, SFRP2, F13A1, DDR1, CNBP, GLOD5, FAM20A, ANKRD24, TET1, RP1L1, UAP1, SH3BP5, METTL27, ANO5, EDAR, ZNF662, C2orf15, SIAH3, BCL6, BST2, DOK3, TGM2, CPNE5, PRSS2, DEF8, ARHGEF37, ARHGEF40, RGL3, CHIT1, ALDH1A2, HOXC4, ICAM5, SYCE2, ZBTB16, VCPKMT, AKAP5, IFIT1B, DPYD, NAIP, RGMA, CNTNAP3C, ABCG2, TMEM52B, KIF18B, SIAE, SLC7A3, VWA5A, CD7, PRCD, PHACTR2, PABPC1L, FAM107A, RFESD, WDR86, KCNA6, RASAL1, CGREF1, DZANK1, GRHL3, ADGRG6, PYDC5, PAK6, CENPI, PCSK6, CAMSAP3, UBE2J1, TMEM121, PISD, CAVIN1, KNL1, VIL1, OXTR, IGF2BP3, XPNPEP2, VNN2, PJA2, GPNMB, FGD5, GFRA2, NET1, PAGE2, ATP2C2, TLE2, SDCBP, RNF17, HPGDS, GLT1D1, GGT1, REM2, ZNF285, CYB561, SEPTIN10, SYNM, FOS, ZNF23, FANCE, FNDC3B, CCN1, EBI3, RALGAPA2, TMEM144, MRPL54, HIGD1A, ADAMTSL2, NHSL2, TMEM225B, BTLA, LIPN, SYT15, RUFY4, KIR2DL3, PLA2G15, RBFOX2, ANXA9, PHKA1, VAPA, CXCL5, TUSC3, STAT4, CPA5, PMP22, PGS1, BAHCC1, CFAP210, KIF15, RELL1, GJA4, SULT1A1, PLEKHF1, ADORA2B, CRACD, LRRFIP1, RGS16, MAPK12, IL2RB, MINDY1, INKA2, WNT5A, CNKSR3, MAML3, XCL1, STX3, TMEM139, AMMECR1, PYGL, FAM177A1, FLT1, GINS3, MAP3K8, CDC50B, GPRC5D, RBP7, LYN, SLAMF7, EDARADD, GOLGA8Q, SHPK, VIT, LY6G5B, CPLX1, PGM5, ZNF117, DCXR, UBTD1, MLLT1, ST6GALNAC2, BZW2, RAB25, S100A12, TRPM5, SOD1, KIR3DL1, STIMATE-MUSTN1, NEK6, DHRS12, KCNG1, PPP4R4, DEPP1, USP6, SPTBN2, MYBL2, SEMA6A, CCDC78, IPMK, TCEAL2, FGFR1, C2CD4D, KRT80, MAP3K3, AGO4, FAM184B, H1-0, MARCHF7, COL9A2, SAMSN1, SLC29A1, B3GNT7, TRPS1, PIP4P2, DNAAF1, CCR3, DNAAF9, RAB3D, NUP214, SPARCL1, TTC39A, IQCN, TEAD2, MGAT5B, GDA, CD300LB, GIPC3, TJP2, CD180, TMEM216, GINS2, HOOK1, LILRB5, CLC, LDHAL6A, CCDC152, HAL, OR13A1, TREML1, PHPT1, CCPG1, GSDMA, IRAK3, XKRX, GPR173, COMMD1, LYNX1, DNAJC27, MARCKS, KIR3DL2, VANGL2, CPSF7, AK7, BGN, TNXB, DDX11, ARL4C, MYBPC3, ARMH2, H2BC18, RHOC, KLF4, RHOBTB3, TJP3, WWTR1, TMEM71, MAEL, LTF, LYPD2, GZMH, ADORA3, PTPRC, TBC1D3L, IL1B, CYB5R2, RAI2, IFRD1, ANK3, CCDC71L, ZBTB47, CD1C, CD164, TMCO4, ETV7, TCTN1, PDCD10, CHAD, AIRE, ZXDA, TIGD2, TCL1B, PTAFR, TNFRSF13C, HRH4, CCDC102B, RNF24, KLF6, OSBPL5, CABP5, CUL1, GNG11, ABI3, EVI2A, C5AR1, COL6A3, SGCA, C1QC, UBE2C, KCNMA1, CD247, VWCE, TRMT61A, LIPH, NIBAN1, KCNH3, TMCC3, PPP1R3D, OTOF, CENPE, EPB41L4A, S100A16, ZNF462, TPGS1, OAS3, ZNF281, PTGS1, RAP2C, PFKFB3, KCNMB3, BATF2, EPOP, XKR7, TNFSF18, SLC25A18, CTXN1, LBX2, CAPZA2, RPL3L, CYP4F22, ABHD1, RGL2, MYCN, ENDOU, APH1B, GRAMD2B, CCNI2, DTX1, CDH26, FCRL5, MBP, ZNF726, CAPN3, YARS2, DPY19L2, TEPSIN, FASLG, DMC1, CD1B, ENTPD7, ABHD11, MELK, MORN2, ARHGAP26, CLDN12, HDHD2, KIF14, SIGLEC1, KIF2C, CENPA, BPI, CCDC141, EIF3CL, ZNF667, GAPT, RSAD2, COL4A3, NOD2, ANK1, CACNA1A, PRSS16, SPACA9, ATP6V1G2, OPRL1, HSD17B13, TCN1, MSL1, LGALS3BP, PLEKHN1, ERBB2, TOP2A, FZD9, STRIP2, PLSCR1, TMEM170B, SGK1, FCRL2, HIC1, NUGGC, WDFY3, KIF21A, SPOCK3, TMEM221, CD58, CCNG2, REEP1, EVA1C, JAG2, KRAS, FAM111B, ZNF860, PKLR, CROCC2, FAM110C, KCNK17, ANTXRL, SDSL, SACK1A, BACH1, PEG10, PRF1, NLRP3, SLC7A8, CDC20, APOC1, UCK2, CNOT12, PKDCC, FAM177B, PXDN, FBXL5, EFEMP1, OR2C3, PHYHIP, RAD51, OSM, HFE, ZBTB46, ZNF641, TNFSF9, EEF1AKMT4, SH3GLB1, KALRN, EPHB1, HMMR, ZNF230, CASTOR2, SEMA3A, OAF, OTULINL, TINAGL1, CDCA8, CD300H, PTGS2, AKAP10, SOD2, GK, BANF1, RELT, GNAQ, HTR6, CRIP2, TMIGD3, UEVLD, ARG1, EBF1, TMEM141, BICD2, CDYL2, RALB, IGFBP3, ABHD12B, SULT1B1, RNF141, EXOC6, THY1, CXCL1, ZNF491, IL12RB2, ARK2C, OTX1, GSKIP, ZFHX2, PPP1R9A, LGALS9B, MAMLD1, ZNF334, ITPRIPL1, SALL4, CLDN4, DZIP1L, PSME2, SYT1, FBLN1, EMP1, APOBEC3H, EFNA1, LMCD1, EDA, SLC15A4, MMP19, B4GALT2, AFF2, CCR2, UTY, SPDYE12, COL17A1, IFNGR2, TAGLN, GSTM5, MNT, KIF5A, F12, AHCY, AMY2B, ZNF182, CBR1, CYB5R4, KY, KRT23, GNAI1, LILRA5, L3MBTL4, TXK, SHCBP1, HERC5, KLHL34, RPGRIP1, GH1, HK3, BNIP2, FCRL1, RADX, CCNB2, TMED8, CDKN1C, C1orf226, ATP1B2, ASB9, EXT1, CYP27A1, IFNG, SLCO4A1, KLHL14, MYORG, FZD3, USP46, KLHL11, HEMGN, MSRB1, CSF2RB, SOS2, HAS1, NSG1, ACVRL1, MEFV, RCN1, DDX60, TRPC1, MSH5, PTGDS, ZNF229, GALNT4, ARNT2, NRGN, NOXRED1, ITPRID2, CYP2S1, PRRT1, KLF7, IRF6, PIGQ, DEFA4, VCL, CNDP2, MRAS, TROAP, BYSL, PDK4, CFAP58, ZNF233, ZSWIM6, SIGLEC8, CAMK2N1

Column: Table1.xlsx-Table_S9-Table_S9_List_of_genes_in_HEU_cord_blood-associated_modules_in_WGCNA
Genes (647): LRSAM1, SSBP1, DVL3, DOCK2, PIAS4, NARF, CX3CR1, GPC3, NECTIN1, CMTM7, XAGE2, RPL36, STARD10, RPL3, MREG, POM121C, ARHGEF10L, RPS14, MRPL27, EBNA1BP2, SLC12A4, ZFAT, TEAD3, SNRPC, RANGRF, HMCES, DTX4, MAPK8IP3, TMEM54, ZFP57, ZNF316, BRD4, PPP1R35, TRAPPC3, GDF15, COA3, GGA3, STIM1, METTL25B, SRC, TLE2, RHBDF2, DRG1, TEX261, DTYMK, PSG2, AP1M2, RPS11, HLA-DRA, DAD1, NUDT2, MAFK, CNN3, MS4A14, KBTBD4, NXT1, AKR1B1, VAMP8, TMEM106A, EIF5B, HLA-DMB, MLLT1, RPL29, VPS26B, GIPC1, CIAPIN1, GABBR1, RPL32, RPS12, RPS4X, CXXC5, PCBP1, PARK7, MRNIP, KIF13B, NOD1, TMEM258, FBL, CRYAB, BICRA, AMPD2, TGM2, PFDN6, FUCA1, RAB25, ADHFE1, GAPDH, YJU2B, PEBP1, BMF, MAN2B2, RPL8, ABHD17C, CHCHD1, PHB1, GNG12, SHC1, SUFU, GPR18, MRPL24, KRT7, RPL4, JUND, NOTCH1, USE1, PI4KA, KDM5C, NDUFV3, FAM193A, RPL38, UFC1, POLR1E, PGAM5, TPST2, GMEB2, RPSA, TXNL4A, TMCO6, OLAH, GORASP1, EEF1AKMT1, DNAJC30, GOLGA2, PDAP1, TMEM268, ANKZF1, EFHD1, SLC5A6, HSD3B1, BLMH, BEX3, ELP5, MRTFA, EPS8L2, SRRM2, HTRA2, RPS13, DHX16, AKT1, PINX1, RNF4, PARP6, MMP9, HPGD, JPT2, MORN3, SULF2, ELMO1, RAB37, VIPAS39, ITPKC, MRPL52, NDUFS3, PYM1, TNK2, CSRP1, CARD19, ZDHHC4, MAD2L1BP, RP9, GSTA3, BAD, CDC42EP4, ZSWIM8, GBF1, NDRG3, ZC3H12A, HMGB3, CCT4, TINCR, ITGAL, NUTF2, COG1, RPS5, CD200, ATP5PD, SMARCC2, PGPEP1, BRD2, GEMIN8, PIAS3, BAG3, SH3BP2, CYP11A1, P2RX4, ZNF875, UXT, CDKN1A, PAGE4, DBN1, DENND4B, MLLT6, RPL22, MRPL57, ZNF689, KRT18, SAFB, VGLL3, KRT19, SPAG7, KAT8, PPIA, SNRNP40, COPA, SAFB2, COMMD1, USP27X, CYFIP1, LGALS13, RPS23, SYNPO, CSHL1, INPP5D, DNAJB1, NENF, SERPINB2, TPPP3, RPL18A, C19orf53, ALPP, GATA3, RPS3, CD8B, PSG9, RPS9, ZC3H18, LMNA, GSTA4, CILK1, BANP, APEX1, UBFD1, EBI3, NR2F6, PPP2R5D, DDX23, LSM4, SMDT1, CAVIN1, TRIP10, POGLUT3, GOT1, SUSD1, TOMM34, YWHAH, ZNF416, FHL1, BEX4, SLC25A3, ATP6V1F, NT5C3B, CTSH, HTRA1, PSMD8, RPLP1, GALE, TRIM41, RTN1, TNFRSF12A, GRAMD2B, CGA, ENSA, PFDN2, APBB3, BZW2, MTCH1, EIPR1, PSD4, C1orf122, LOXL3, INTS3, TMEM186, MAP4, NACA2, LDHB, CLTB, LSM2, TCEAL4, ERVH48-1, MEGF6, KXD1, NDUFS6, DUS2, PABPC4, CHST7, NECTIN2, ZBTB7A, CDO1, IFFO1, PSMB5, NUCLEOLIN, ZNF703, RPL18, SMUG1, PLIN2, MTLN, TTI2, HDHD3, TMEM106C, TOMM22, PIP4P1, PSMC3, MAFF, PGM1, DBNL, ALKBH2, CHMP4A, IKBKG, MTMR11, FARSB, POLR2F, C2orf72, PKIG, SEMA3B, SCAP, NDUFB11, MRPL9, NDUFA12, EIF3K, TWIST1, TMEM40, CD1D, RPP38, PSMB1, GALNS, LGALS14, POLR1H, KRT81, RPN2, MEA1, ILF2, PPP1R14C, HSP90AB1, MAPKAPK3, FAM89A, C2CD2L, DPF2, COX6A1, NDUFA8, C1orf115, CHPF2, MRPL15, UQCC2, RPL13, UTP14A, HOPX, PLD2, PSG3, SOWAHD, TOM1L2, MAU2, CES2, IL23A, KCTD17, EIF3I, COLGALT1, MRTO4, DNASE1L1, FBLN1, SPIRE2, RPL7A, ALDH2, PLGRKT, BOLA1, HSPB8, FAHD2A, MRPL21, PI4KB, CDK4, RASA1, S100P, CIB2, GH2, PLEKHG6, ABHD11, FRMD8, BCL2L12, C2orf42, PPP1R14B, MRPL45, TYK2, BOK, ZFYVE27, SLC16A5, RHOBTB3, ARSG, ARRB1, COMMD7, MRPS7, IRF5, XAGE3, ATF4, FGD2, SEC61G, ZGPAT, MTHFR, CBY1, SEC61B, MORC4, TSPO, SMG7, TNIP2, DAPK1, MGST3, AP1S1, AHCY, MUL1, MTG2, RPL12, GTPBP1, TTYH3, DOLK, MS4A4E, MARS1, AMFR, SAP130, HES1, TAOK2, GRK2, EI24, PSG4, FAM193B, NDUFC1, CHD8, PACSIN3, SKAP1, HNRNPUL1, HUWE1, QPRT, CD101, GLG1, PFN2, TFPT, EPAS1, TUSC2, CSH1, SMS, NIBAN2, SLC25A5, LY6G6C, RPL14, NFE2L1, RPL13A, EEF1AKMT4, VPS39, SMKR1, NCKAP1L, PHB2, PHLDA3, STT3A, HSD17B1, ATF3, DEPDC1B, CC2D1B, CARHSP1, SLC8B1, RPL10A, RPL37, IKBKB, CLIC3, KRT10, GABARAPL1, PAM16, TEPSIN, DNAH1, SLC46A2, H1-2, SOCS2, RRAS2, KISS1, PRR33, HAVCR2, CDC42EP1, RPL37A, SEC24C, WRAP73, PILRB, SGSH, NDUFB8, SEM1, EPS8L1, TNFAIP2, VGLL1, HES2, CAPN6, CSH2, SMARCB1, STRN4, NOP16, RPL23A, TUSC1, GSDMB, CGB5, ZBED1, GIGYF1, PKIB, ABCA2, NET1, MRPL11, RPSA2, EZR, PRAM1, TFPI2, GPR132, PSG1, ANAPC11, GBA2, VENTX, RHOBTB1, ZNF324, ZBTB47, MYO1C, SEC16A, SSR4, INPPL1, CKS1B, RHOD, CHCHD10, NAB2, RPL19, MIEN1, PHLDA2, TRIM26, PGF, DEPP1, CHCHD3, PRKCZ, PSG5, RPL10, WDCP, KDM4A, PCP4L1, RPS19, RAB11FIP5, UBE2J2, RAB43, RAB15, SEPTIN6, ELK1, TRAPPC12, GCM1, TLNRD1, LPCAT4, PLK3, CSNK1G2, NMT1, FDX1, CRIP2, MRPL54, RPS2, RELL2, MISP3, PAQR7, TNFAIP1, RAP1GAP2, XRCC3, KCTD13, MED22, VPS9D1, EHD4, EMC8, CRH, ZNF276, DAB2, CD40, SNRPF, ADA2, ASGR1, MMP11, SIDT2, EXOSC10, EOLA1, HSPB1, EIF2B3, SIN3B, SERPINE1, GPAT4, WDFY4, NACA, DPYSL2, SDC1, LRRC42, RNF166, C1QBP, ATP5MC3, CYTH3, BGN, TSTD1, CYP19A1, KRT8, PXDC1, TMEM141, IQCE, MEF2D, RHOV, PADI4, DSTN, RPS16, SF1, NDUFB9, TXNDC11, CD33, SZT2, MRPL36, EIF5A, FDPS, ALDH4A1, SMTNL1, TCEAL9, ZNF212, CNPY4, PTK2B, SAP18, BCL7C, PNKP, FXR2, EIF3H, SRGAP2, TSPAN14, DYNC1H1, RTL5, PHF14, MED12, GTF3C2, GAR1, ADAM12, RASSF4, NDUFB4, SIRT7, GADD45G, ARFIP2, MAOA, RANBP1, KIF21B, RELT, GRIPAP1, NBDY, CD3D, ABCA7, RWDD2B, MRPS15, S100B, RAPGEF1, KTI12, NADSYN1, NAIF1, ANXA2R

Column: Table1.xlsx-Table_S10-Table_S10_List_of_23_identified_HEU-associated_candidate_genes
Genes (21): TRIP10, BGN, CARD19, TEPSIN, SEMA3B, CRIP2, FBLN1, MAOA, GNG12, RELT, RHOBTB3, EEF1AKMT4, CNN3, PACSIN3, PHLDA2, SLC16A5, CLIC3, EBI3, SERPINE1, ZBTB47, SRRM2
